Paper: PMC8553474
Source: Rummagene, which extracts columns of genes from supplementary tables. Genes are given as human symbols even where the study used another organism, and not in the table's order.

Column: DM2021-3385058.nxml--ARGs
Caption: Meanwhile, 32 prognostic ARGs were screened using univariate Cox regression analysis, as shown in **Table 1**  Univariate Cox regression analysis of differential expression ARGs in patients with bladder cancerAGTR1EGR1GHRA2MFGFR1CTGFNUDT1JUNPDGFRAPYCR1ELNSIRT6RAE1NGFIGF1EFEMP1MYCNGFRLMNATFDP1PLAUPOLBFOXO3APEX1NCOR1STAT5APAPPAGRNPDGFRBPRDX1EIF5A2ERCC5
Genes (32): GHR, A2M, TFDP1, MYC, PDGFRB, APEX1, PRDX1, EGR1, PAPPA, NGFR, NUDT1, IGF1, SIRT6, PDGFRA, ERCC5, FOXO3, NGF, EFEMP1, PYCR1, RAE1, CCN2, STAT5A, PLAU, JUN, POLB, ELN, AGTR1, GRN, NCOR1, EIF5A2, LMNA, FGFR1
